Paper: PMC5742539 (part 2 of 3)
Source: Rummagene, which extracts columns of genes from supplementary tables. Genes are given as human symbols even where the study used another organism, and not in the table's order.

Column: NIHMS74832-supplement-Supplementary_tables_12-24.xlsx-14-sQTLs-gene_list
Caption: method18 we detected 3,778 genes with expression-modifying genetic variants, termed eGenes, at FDR 10% (**Supplementary Table 12**)
Genes (1568): SYNRG, COMMD4, MRPL37, PSMC5, UNC50, UBE3A, CEP164, RABEPK, PTGR2, DPY19L2, ZNF730, DNAAF4, BLVRA, DKK3, CCDC9, TLCD5, TYMP, RAF1, RAD9A, NAE1, RHOBTB3, PAAF1, ABCB8, DPF1, PKIA, CDC7, MXRA5, BTN2A1, ANKRD36C, PSPH, MAPK12, PPIE, PCBP3, CSAD, FRA10AC1, YJEFN3, SNRPD3, PCGF3, LARS1, DOCK7, TPGS2, IRF3, GALNT8, CUL4A, MIA2, HAGH, HLA-C, ZNF121, MTCL1, TTC3, DGLUCY, NPDC1, RBM6, NBEAL1, EI24, UPF3A, THEM4, DRC9, INO80, KPNA5, TMEM229B, TOMM40L, FLOT2, OXNAD1, SMIM19, SULT1A1, CCDC74B, ZNF221, ADGRG1, MRAS, PILRB, YY1AP1, MLH3, WASHC2C, PPP2R5E, CEP170, DMAC2, TIAM2, RPL14, FAM187A, WDR1, ZNF774, SLC35E2B, CDK11A, ATP11A, ATXN2L, EMID1, GNS, FIG4, CCDC92, SETDB2, ACSF2, NRG2, DVL1, NT5C3B, WIPI1, CDHR2, MBNL1, EPDR1, ZNF577, LARP7, ALDH3A2, CAB39L, BZW1, SMUG1, TDRKH, MRPL23, HERPUD2, RAB27B, DHRS12, MCM3AP, CPS1, RPH3AL, VRK1, ACTR3B, ZNF793, CAPN1, RYR3, MRM2, LDLR, EFNA1, ATOSA, PIEZO2, KAT14, JUP, MED1, GXYLT1, TRIOBP, TMEM176B, PPP2R3B, SDF4, TMEM87B, CHKB, CEP63, PPIP5K2, NPIPB2, APTX, SLC68A1, HDHD5, USP8, SCARB1, NUDT17, RNH1, FBXO8, BDP1, GRIA4, DEPDC5, DDX11, ST20-MTHFS, ZFAND1, POLE, NSUN6, GSKIP, CCDC91, RPS6KA2, ASGR1, CCDC57, DGCR6L, RECQL4, TCAF1, P3H4, ZNF623, EBP, FRMD3, NDUFAF8, RBM25, CCNA2, DYNC2I1, RPP40, SRP9, RASSF4, STK36, KMT5A, GSTP1, TIMM10B, CACNB1, CANX, ZFR2, PTPRN2, GIGYF2, STYXL1, FAM114A2, VPS13A, MTG2, SPATA33, CFAP410, INSYN1, ACADM, MTHFR, SPART, HNMT, SVIL, ZFTRAF1, ADARB2, R3HCC1L, FARSB, P2RX4, ARHGAP19, INPP5E, DUSP18, EXD3, ASTN1, SNAP91, ARHGAP22, CCDC3, RPS10, SCRN3, ZNF738, HABP4, C12orf76, P4HA2, ATG10, DGKA, SLC25A26, DENND2A, NAPRT, TSPOAP1, ZNF234, FUZ, MSANTD3, SLC35B3, PRKAR1A, PXYLP1, PREPL, ANGEL1, MACROD2, HPCAL1, ZNF614, AMACR, CUL3, DNM1, KRABD5, EXO5, TFDP1, PKD1, THOC5, SNX11, DHX57, TMEM259, RRP8, RBM19, PCM1, NECAB2, PGPEP1, NUP54, FNDC10, TBC1D32, GPANK1, FRMD7, FIRRM, CTBP2, ILK, LCA5, MROH8, PLTP, SHISAL2A, CFAP263, CHRNA3, GGA3, RASAL2, POLR1H, ITGB1BP1, FANCL, BTN3A1, PACSIN3, PAXX, KYAT3, SMIM8, DYDC2, TM2D2, NFS1, SLC39A13, GCAT, XRRA1, DKKL1, SNX4, TMEM129, SGSM3, OTUD3, AMN1, RET, PRIMPOL, DYNC2I2, ANAPC13, SVOP, MAN1B1, HMGN4, KCNT2, MAPK11, ZNF568, APOBEC3F, NME7, ARSG, VMO1, RNF103-CHMP3, C2orf76, RNPEP, POFUT3, ANKEF1, C19orf47, NME1, ADGRB2, SAT2, GTPBP10, FAM221A, MTNAP1, COL27A1, ZNF880, CRELD2, CD151, SEC16A, SIDT1, MORN4, MITD1, REXO1, PMS1, HELQ, NR5A2, THUMPD3, MIGA1, TRIM13, UPRT, SIRT5, ERLIN1, HEATR5A, DCTN4, FANCI, ZDHHC4, AACS, ZNF180, KIF3A, ZNF681, TARS3, ZNF875, ING1, SEC14L1, ATP6AP2, FAM177A1, RBIS, ATG101, HPS4, ACYP2, PKN2, BBS9, PRPF6, SLC67A1, GNL3, GMIP, VARS2, ERLEC1, DSTN, RABGAP1L, RALGDS, TRDMT1, ARHGAP29, PSMG4, AIG1, TNFAIP2, IFRD1, HDAC4, HPS1, NOL10, LPIN3, PLXNB2, MRPL10, WDR86, DPP7, CAPRIN2, RPAIN, OSCP1, ERI1, RHEBL1, SERGEF, TAF1C, TRPT1, NARF, RNF111, CDC42, MAP2K6, CHURC1, CTC1, ECEL1, RUVBL2, NRF1, CARD19, PAPSS1, TRIM65, ERCC8, NAB1, COPS3, FBXO34, AFAP1L2, ZNF418, KIAA0753, PYGL, LMF2, ITPKC, TSC1, CCDC169, BPHL, ZNF211, GFM1, SLC75A1, SLC12A8, ACTR1B, NCOR2, CARMIL3, C6orf62, SEC61G, COMMD6, RBM28, ARHGAP23, ATPAF1, ZNF419, ANOS1, TM7SF2, CPLANE2, DGCR2, SNUPN, MFAP3, SUZ12, TTC32, AVPI1, BDH1, MAP9, CDK10, COA1, CDHR1, UTP6, AP1M1, VPS26A, USP53, TGOLN2, TTC19, TFB2M, MRTFB, B3GAT1, CEP70, PHIP, ARMC2, ZNF544, TRAPPC6A, GUF1, PLEKHA1, PAM, NCOA4, SLC36A1, PIK3C2B, AP5Z1, SH2B1, COL15A1, PHTF1, ACP1, POLR1D, WDR73, PCNX4, NMD3, DNALI1, AKR1C2, PRKCSH, CNNM2, MLF1, EXOSC3, GABRR1, ZNF718, CEP78, SAMD4B, CD164, PNKP, EXT2, LRRC23, TRIM37, ATP1B3, COX15, VWA8, CARD8, APIP, SP3, MMP10, RPS9, MRPL52, TBC1D31, CEP131, FDPS, METTL2B, GPR155, ZNHIT1, H2AZ2, TTBK2, ATRIP, MYO19, CHMP7, COG6, AKR1E2, MRPS9, MRPS34, ZNF587, UBAP2, ZNF562, FBXW8, ZNF639, ARFGAP3, IFI44L, NARS2, TRAPPC12, PDCD2, POLI, PXK, DCUN1D4, DDR1, SFXN2, ASRGL1, CCDC107, MYO18A, TMEM130, SURF2, PGAP3, PAK1, AIRIM, SLC38A1, AKR1A1, ISOC2, PIBF1, CASP3, NCOA6, NCAM2, ANKRD6, NAA35, RNF207, PARL, RPLP2, POLR2D, AK3, ZBTB1, LYPLAL1, IFT88, FSD1L, ZSWIM7, PTPA, AIMP2, TVP23C, ZNF266, SPOPL, TMEM53, PSMG1, CERS4, SNX16, RBBP7, HS3ST2, SPRED2, TMEM176A, DIDO1, SMPD1, PDHA1, SLC4A2, MTCH2, ELMOD2, USP36, UROS, OGFOD3, GOLGA5, HLA-DQB1, TRABD2B, RPL17-C18orf32, TMEM175, LARS2, NT5C2, SEMA6B, PRPSAP2, CFLAR, DCLRE1B, MRPL30, ZNF619, SLC52A2, TMEM231, POLB, SCN3A, SNCA, CLYBL, PPIL2, ST6GALNAC4, DAP3, PHGDH, MTFP1, SPIRE2, SFXN3, ZNF83, ZDHHC17, ZNF584, CCDC125, ZNF512B, DNAJC21, ASAH2B, EIF3B, AZIN1, NDUFS5, HINT1, STRA6, CPNE1, ZNF286A, MRPL27, RBAK-RBAKDN, NME1-NME2, CYP4V2, WASHC3, HACL2, TTC8, DDX39B, TCTN2, ST7L, PPP2R2B, C20orf96, CBS, COPS8, EIF3E, FKBP5, PMF1, GABRB3, CFAP69, TMEM18, ALKBH3, IFT57, SIRAL2, BRD2, TANGO2, GSTM1, BCORL1, SLC3A2, CFAP119, MRPL11, CYP2D6, HLA-A, ATR, LY96, APC, TSGA10, CA11, MTMR3, GBP3, FGF11, ZNF791, XYLT1, TNFRSF25, ZNF500, PRPF18, SCD, MST1, EIF4ENIF1, EIF6, MIOS, IGF2BP1, TMEM128, XPNPEP3, COA8, FABP6, WWP1, PLPPR5, NUP98, HS6ST1, EPCIP, TAC1, LARP1, ZBED8, CAMLG, STING1, MRPL43, BATF3, MPND, NEK3, RER1, NSMCE1, DYNC1H1, ACHE, TNFRSF1A, CAMK2D, RPAP2, CHST1, NME4, POGLUT1, FHIP2B, SLC16A9, CWC27, CCDC93, IDUA, ZNF816, NUP88, BOD1L1, CALU, ROBO2, CEP44, LINS1, STK38L, LRRC37B, PTCHD4, SLC12A5, RPS6KC1, ORC4, TBC1D2, NDUFAF7, SLC25A32, RPS6KL1, RMND1, ZNF141, PEX5, STPG1, KANSL1, SLC44A3, DDX51, DCAF8, MOK, ARL2, ZNF30, ERICH1, CDK20, TMEM120A, SPATA2L, NAA60, STXBP2, ARL6IP4, DRAM2, MGAT1, MTUS1, COX11, CD46, C1orf174, CENPU, MFF, THG1L, BAG6, ZNF226, LAMTOR4, CYRIB, DLG5, MKNK1, ELFN1, ODAD2, ZFAND2A, CFAP44, IGHMBP2, MZT1, CECR2, USP14, SRA1, GTF3C6, RABEP1, PTPN5, PSME2, STAT6, PHC1, RBMXL1, MYRIP, PYROXD1, TRMT61B, CDHR3, RPL31, ACO1, CCDC66, ZNF232, NCALD, PABPC1L, DPH3, ZNF202, LY6H, FZD6, BIVM, ASAH1, ZNG1A, CASKIN2, ZDHHC16, TBC1D23, DROSHA, FRAS1, SMARCA4, MSH3, ALKBH2, MKKS, NUDT14, IRAK1BP1, VASH2, MIPEP, OMA1, EXOC6B, RPS6KB2, CERS5, MAP1LC3A, ZDHHC11B, ZNF320, ZFYVE21, MOB2, DHX37, LRRN3, RGS14, ANP32E, ATRNL1, U2AF1L4, TRIM26, POC5, MPHOSPH9, WAC, MUTYH, TRMT10B, C9orf72, ENAH, AKAP1, FEZ1, RBM11, ARPP21, KPNA1, NAA38, RNPS1, EMSY, WDR27, SCAPER, NDUFV1, CHD1L, BCAP31, HLA-DMA, NEU3, RGS17, SAXO4, NFU1, NQO1, SFSWAP, SUPT5H, ZNF480, NIPAL2, PHOSPHO2, YWHAB, TBC1D10B, ABHD11, UQCRQ, BANF1, GTF3A, CBY1, RABGGTB, UBE2V1, PARP2, RBM23, UBE3B, TVP23A, IST1, HNRNPK, WARS1, C4orf33, EDA2R, MVK, GNG4, MRPS10, PRKAR1B, CEACAM21, TRIM58, C9orf78, SLC24A3, ZNF606, HDAC7, HLA-B, PLEKHM1, ABCC1, LRRC75A, ETV4, MEAK7, LRRC49, FBN3, TAMM41, PLD2, NBEAL2, ARIH2, DNAJC14, NKAIN4, CPOX, ALG8, RPTOR, ADAMTS7, ASL, SEC14L6, MEF2A, FBXO42, ANKDD1A, SLC39A11, KLHL18, NPHP3, CSDC2, ST3GAL1, ATP2B2, SYT3, ZNF891, WDR18, ETFDH, UBE2I, DENND1B, FKTN, QSOX2, CMC2, TNIK, ZNF284, PYCR3, ATG4C, ZNF692, BACC1, TFG, POMZP3, TDRP, EMG1, RPS14, BKGD, SPECC1L, ZNF789, COX20, JMJD7-PLA2G4B, IFT122, STK4, ANKRD36B, GOLGA8B, TSPAN18, IFITM1, PPP1R1C, NMRK1, PTOV1, ETV1, MAPK14, THRAP3, ETFRF1, GCFC2, PDE4A, NOTCH3, SIRAL1, TAF2, MLST8, NIT1, ZNF428, GLYATL2, PLXNB1, AKAP11, RNF181, ZNF391, TFIP11, FAXDC2, DOC2B, FAM161A, MVD, FKBP7, WNT3, ACSF3, ALDH4A1, MSRB3, PSPC1, TMEM161B, ACBD4, SLC38A12, PTPN2, SFI1, HIBCH, SPATA20, PHLDB1, ZRSR2, FAM107B, R3HDM2, SIRPA, KLHDC4, ODF2L, RPP14, SGSH, CXADR, MZT2B, ZNF783, PPA2, LYSMD4, CNDP2, FCHO2, RIC3, DEMA1, ATP6V0A2, RPE, TTLL5, LEPROT, KCNMA1, PIK3CA, COL26A1, ZNF552, HAP1, EPHA3, H6PD, TAF6, CEP290, MADD, SLC20A2, TES, C2orf92, CERS6, SERHL2, CAMTA1, ZNF506, KNDC1, PRKRIP1, DGCR6, RSPRY1, INTS12, EOGT, PIGQ, SIPA1L2, FECH, RANBP2, ZNF589, HMOX2, TRIO, TVP23B, PPIL3, CNGB1, PROSER3, ATXN3, DZANK1, MUS81, QRSL1, HAUS2, CXXC5, PTPRD, CCDC15, POLD2, ABCA7, THBS2, PTDSS2, FUCA2, PSD2, UQCC1, FBXO7, EFHC1, SMAD5, IQCB1, MMD, TPR, LEMD1, CDON, LCTL, CCHCR1, SGO2, IL17RA, TOR1AIP1, ZCCHC14, COG7, KHK, TMEM126A, SEZ6L2, LCMT1, LAMA5, TMEM255B, CCDC32, TDG, EIF5, PREP, RNF7, ZFYVE19, ZFYVE27, PKNOX2, ITPA, POT1, SLC25A51, SETD9, ARL16, MTHFD2L, C11orf24, ATP13A2, SETD4, MAP3K10, MZT2A, MEGF8, PBX3, CYP2C8, APLP2, OXLD1, ERCC1, MMS19, ARF1, RELCH, PIGF, TCF25, NUP50, C1orf54, MED17, SPG7, CPNE7, INTS4, SRP14, SLC4A3, GRB10, KCTD15, INPP4A, TTC12, PSMF1, CHLSN, CDADC1, SLC35D4, NALCN, CRHR1, TRPC4AP, ZNF81, CAMK2G, METAP1, POM121C, ZBED11, SKA3, ZNF85, VPS28, NCAPG2, RBBP5, FLVCR1, SLC29A2, TSEN15, B3GAT3, ILRUN, ABCD4, SLC1A4, BSG, ADAMTS13, R3HDM1, RRP36, HEMK1, VCPKMT, LPIN1, CAST, MPPE1, SELENOO, ONECUT2, ZC3HC1, NOM1, SAR1B, OFD1, ORAI2, KANSL2, SELENOI, ERO1B, PGLS, MKI67, FNDC4, OPA1, TMEM216, SNX19, PRKD2, RNF149, FBRSL1, LYRM4, OSGEP, RPS15A, ZSCAN26, TXNRD3, PIGG, EIF2AK4, ZSCAN12, DUS4L, ADAM15, WDFY4, RPGRIP1L, PIN4, OBSL1, BRK1, NENF, MAPK8IP3, PCTP, GATD1, DTWD1, LIMCH1, ACSL3, GPR173, UNKL, NME6, HDGFL2, GALNT13, FRMD4A, KHSRP, STEAP3, TTL, SPECC1, NUCB2, FASTKD4, PRMT7, LDAF1, MICALL2, SENP7, ANKRD24, GRK3, TIA1, MIPOL1, BRD3, ABCA8, MYOM2, CNR1, RPLP0, ZNF160, SPATS2L, MBD5, NAP1L4, TDRD7, GAA, MRE11, MGRN1, MTHFSD, ALG6, RWDD3, P2RX5, SNRPN, OS9, UBL3, STARD3, PLEKHA7, SCD5, PDPR, FLOT1, RHOC, SPRN, ERO1A, SKA2, MPP2, ERI2, ADAR, VAMP1, VOPP1, GRIN3A, METTL13, STK33, EIF3F, AHCTF1, IFT38, REPIN1, PISD, NDUFB1, CNN2, ZC3HAV1, MTMR2, NOB1, DUS3L, ATP5MC1, ANKRD9, RDH13, ARHGAP33, FXN, MMAB, BEGAIN, WAPL, RAI1, RNF8, TCOF1, MORC2, DAGLA, CD163L1, PIGP, PPIG, CEP57, C8orf82, AFTPH, ETFA, LGMN, THNSL2, GSDMB, UNC5A, PIGBOS1, SFXN4, POLL, RABL2A, HIVEP3, SGIP1, RRP12, NT5DC2, MAN2C1, RGS5, MIER2, SLU7, MRPL40, FIGNL1, MIS12, DCXR, YBEY, OSER1, TMCC2, RTEL1, PSMD13, KCNT1, ZNF212, MPV17L, VDAC2, PTGES3L, IFI27L1, SLC2A8, TCEAL7, NT5C, NAT14, DECR2, HSPBP1, PTGR1, CDC26, ENDOV, UQCRH, MCM9, G2E3, NDUFAF1, PMFBP1, C2CD3, MRPL32, DYRK3, NUDT2, BEND5, STXBP4, ZNF528, TUT4, EEF1AKMT1, ZNF283, LMBR1L, MFN2, C6orf118, NQO2, BRAT1, POLR2I, CEP104, LRRN1, NDUFAF6, SLC38A9, MAPDA, FRS2, BIN3, TMEM263, PRKCD, FSD1, TMEM63C, WNT4, DYNC2H1, SLC19A1, PSEN2, ZNF761, PPFIA4, ZFAND4, WBP2, PKIB, PLCB2, DYRK1A, TAF1B, GLRX3, EXOSC9, FASTKD5, RSU1, UVSSA, ABCC5, NUP42, NADK, MRPL36, EXOSC10, RPS6KA6, MCM10, SLC25A24, TXNL4A, ATP5PD, ZNF155, EIF2A, MAP4K5, GALNT17, TULP4, CCZ1B, HEG1, STK38, SORBS1, ULK3, UCHL3, NHERF2, USP20, FAM204A, PIGX, AGAP1, MLXIP, PIDD1, PROCR, CCDC74A, AGRN, CALCOCO2, IRF7, INPP1, HES4, ARMC9, CGREF1, OBSCN, CAMK1G, THADA, TXNRD1, TAF9, RTBDN, PRTG, TYW1, ORC1, LINC02210-CRHR1, BRF1, MICAL1, GDE1, BEX1, ZNF638, TMEM131L, NUDCD2, NELFCD, ADCY1, CRLS1, HGS, COPE, LSM8, UQCC6, PDF, SFXN5, IKZF5, PLEC, COL18A1, SDR39U1, INTS8, YIPF1, GXYLT2, TSPAN17, ALG11, ENC1, RMDN1, C1QTNF6, MFSD12, B4GALT7, DYNLT1, ELP2, MTDH, NDUFA8, CDC16, SYT9, ZNF79, NSUN4, CCDC82, NMRAL1, ELOC, EOLA1, PARK7, ANTKMT, ZSCAN21, DELE1, RAMAC, SNRPB, M6PR, DNAAF5, TFB1M, WSB1, RSRP1, ZNF665, RAD52, HSPA14, IQCC, CRYBG3, ZNF69, NADSYN1, ERC1, TRAPPC6B, CTPS1, ZNF75A, IQGAP3, FBXO25, SLC35G2, ENO3, ZNF605, PXDC1, CYREN, ZNF333, TPP2, ATP5PF, TMEM91, KNOP1, KIAA0586, ZNF415, ZNF641, ZBTB48, SLC17A5, NDUFAF5, ZNF749, DENND3, TYW3, EXTL2, ZNF24, HFM1, CMTR1, CPSF1, TMEM230, IVD, C2orf80, POLR2G, CMTM7, PDXK, METTL3, ZWILCH, POMT1, ZNF223, DCAKD, CREB3L2, TNRC18, SH3YL1, SLC10A7, FANCA, ZNF177, HEY1, GLCE, SPATA7, CARS2, OPTN, GOLIM4, GCDH, SRP72, INPP5K, TMTC4, SEMA6C, MRPL55, GCNT1, DGKE, IFNAR2, PDIA2, RPL8, CNOT6, FAIM2, RNF185, TOR3A, MTMR7, KLK10, SMIM26, UAP1, HSD17B12, MTERF4, RNF14, LRRC27, PLEKHM2, MGAT5, CYP2R1, MSTO1, SEC31B, LRRFIP2, GALC, MEGF10, FOXRED2, PCMTD1, NDUFB8, ZNF329, PRAP1, SCAMP3, VKORC1, TTLL1, UTP23, MMP24OS, ZNF443, SRRM3, KCNQ2, ZNF429, RHCE, DNAJC18, ELP3, DEPDC1B, ANKRD36, SMC2, DBT, NAA20, PRKX, KLHL24, NUBP1, SYT1, CCDC198, PEAK1, SPDL1, CFAP97, MRPL21, TBC1D5, SPAG16, LSS, ABHD12, POLD3, FAM32A, ANKS1A, HEATR3

Column: NIHMS74832-supplement-Supplementary_tables_12-24.xlsx-14-sQTLs-gene_ann
Caption: method18 we detected 3,778 genes with expression-modifying genetic variants, termed eGenes, at FDR 10% (**Supplementary Table 12**)
Genes (1578): BCAP31, NCAM2, ZNF223, HGS, TVP23B, RYR3, APLP2, FAXDC2, MAN1B1, DPH3, FRAS1, OSER1, SRP14, PDHA1, CPSF1, LARP1, RTBDN, SLC19A1, NECAB2, ARPP21, TMEM176A, ARHGAP23, HAUS2, CD151, ERI1, DUSP18, XRRA1, SPDL1, ZSCAN21, TM7SF2, SMIM8, MUS81, PTPA, SNRPD3, VKORC1, BRK1, TYW1, NOL10, LSS, COPS8, DZANK1, POLR2I, PCM1, GATD1, CMTM7, TNFRSF1A, UQCRH, ELP3, DYNLT1, ZNF875, SETDB2, EI24, TRIM37, ZSWIM7, HS6ST1, ERO1B, RRP8, HAGH, PKIA, CRYBG3, FIG4, DDX39B, DHRS12, OGFOD3, TTL, FBXO42, SH3YL1, NT5C3B, CEP164, TAC1, RAB27B, ST20-MTHFS, MSANTD3, POLI, MTDH, ABHD12, FZD6, TRIOBP, SPATA7, MICALL2, RBIS, TPGS2, ZC3HAV1, TDRP, MEAK7, TRPT1, RIC3, SLC68A1, VWA8, EMG1, CCDC74B, EIF2A, IGHMBP2, CHLSN, ABCC1, WBP2, WNT3, NME7, RPS6KA2, ZNF24, TMEM176B, CDC7, CWC27, XPNPEP3, SELENOO, NT5C, OBSCN, UPRT, THEM4, RABGAP1L, MTUS1, GALNT8, HIBCH, TRAPPC6A, EIF6, DOCK7, LCA5, INPP4A, PREPL, LRRN3, SFXN4, YJEFN3, SCD, STING1, MADD, POLD3, KIAA0586, FAM161A, DNAJC14, PPIG, TNIK, STK38L, PKNOX2, CNNM2, PXK, SNX16, IGF2BP1, RECQL4, VDAC2, TFIP11, DHX57, R3HDM1, HIVEP3, MLF1, ZNF584, NFS1, ADAR, DCTN4, ELOC, TARS3, ZNF783, MITD1, SLC36A1, NAA60, HINT1, SURF2, SEC14L1, PEAK1, MRPL27, GSTM1, TMEM53, FKBP7, MLH3, AKAP1, ENAH, FBN3, SPATA33, PDE4A, PLTP, HACL2, RPLP0, ASAH1, CD163L1, CRELD2, COPS3, ZDHHC16, DENND3, ASRGL1, ADGRB2, LPIN1, ZNF791, ACYP2, RHOBTB3, EIF3B, ZNF880, ERLIN1, PTP4A2, DENND2A, PPP1R1C, CCDC92, OMA1, ETFDH, MAPDA, BCORL1, C6orf62, ANKRD36, HPCAL1, SUPT5H, GMIP, AKAP11, PIGBOS1, PRKD2, COG6, ITPKC, GCNT1, CEP78, ZNF506, NPDC1, CTPS1, TFB1M, ZNF284, NAA20, MYOM2, NCOA6, MTCH2, EXOSC3, GOLIM4, FNDC10, SCAPER, KCTD15, AMN1, ERLEC1, DNM1, ACP1, MTG2, SLC1A4, RBBP5, STEAP3, SFXN5, ZNF155, BATF3, ALKBH2, GIGYF2, MTNAP1, GRK3, NR5A2, NAT14, ATP1B3, P4HA2, SETD4, PIGP, IFI27L1, ECEL1, NUP50, OSCP1, OPTN, ZNF266, DEPDC1B, OPA1, PSME2, ATP6V0A2, HEG1, POMT1, SMAD5, GRIN3A, TCAF1, ZNF730, NALCN, PTPN5, MKI67, CEP63, RBM19, ZNF568, FAM187A, PRMT7, TMEM120A, NADK, VMO1, SP3, VAMP1, LGMN, IFITM1, PREP, TTLL5, POC5, BEGAIN, ADAMTS7, DHX37, SGSM3, SMPD1, NDUFB1, TRIM13, MFAP3, MORN4, MMP10, PAM, CUL3, FBXO34, ATP11A, PIK3C2B, FANCA, SPRN, BDP1, MGRN1, TPR, RMDN1, HSD17B12, SLC75A1, XYLT1, CDON, CFAP119, MROH8, MEF2A, ZNF429, KANSL2, ZNF226, WDR1, NCAPG2, IFT38, DTWD1, ZNF428, SEC16A, HLA-C, UNC50, RPH3AL, UCHL3, KLK10, PILRB, FLVCR1, CSAD, ATG101, SLC20A2, FGF11, MAPK12, GALC, MTHFR, TRIM58, REXO1, PSEN2, PCTP, THUMPD3, PPIE, FARSB, SAT2, FIGNL1, UQCC6, SH2B1, ZNF623, CERS6, ATP13A2, ARIH2, ZC3HC1, POLE, BANF1, ZNF141, THADA, CYP2D6, RPTOR, CHST1, DECR2, RPE, IFT57, SMIM19, GAA, ASL, CCDC57, LRRC49, RAD52, RHEBL1, AFTPH, SUZ12, AFAP1L2, HLA-B, WDR90, FAM221A, COA1, RPL14, FAM107B, RPAIN, C6orf118, SLC17A5, KHSRP, CCDC9, MVK, RABEP1, CCDC169, LIMCH1, HNMT, NIT1, SNRPB, RPS6KA6, ZBTB1, RMND1, KCNMA1, MTHFD2L, MKNK1, ZNG1A, FAM114A2, TMEM131L, ABHD11, PRKAR1B, C19orf47, HS3ST2, ELFN1, RABGGTB, ZNF614, SRP72, GUF1, CANX, GLYATL2, MGAT1, TES, MRPL36, CNN2, IQCB1, SLC35D4, SLC35G2, PCNX4, SFSWAP, NOB1, FDPS, MRPL32, MFF, APIP, PARP2, ZNF562, HLA-DQB1, TTC12, DSTN, FSD1L, DKK3, VASH2, HNRNPK, TMEM263, CDHR2, RGS14, MTERF4, PTGES3L, PSD2, DLG5, FABP6, SLC4A3, TVP23A, HLA-A, MRAS, PMFBP1, DCUN1D4, DYNC2I1, ZNF138, HEATR5A, RUVBL2, CAMK1G, FAM177A1, PLEKHM1, UTP6, SLC12A5, PCGF3, ISOC2, POLD2, CSNK1E, CFAP44, BTN3A1, RAI1, MMS19, CCDC3, NDUFV1, STYXL1, IKZF5, NAA38, INO80, GCFC2, DNAJC21, ZFAND2A, VARS2, COG7, CAPRIN2, NARS2, TIA1, JMJD7-PLA2G4B, ASAH2B, MPP2, PBX3, LEMD1, CHD1L, TSPAN17, ETV4, WDFY4, QSOX2, SMARCA4, NPHP3, LRRC37B, TFDP1, IFI44L, ABCD4, CASP3, TRDMT1, PARK7, TOR3A, KNDC1, FRMD3, SCARB1, TTC8, ZNF286A, TFB2M, SLC67A1, SVIL, MIS12, CEP104, MBD5, SLC38A1, METAP1, TVP23C, EPDR1, CARMIL3, GTF3A, RPL31, DPP7, DBT, MPV17L, NPIPB2, HEATR3, USP8, MRPS10, ZNF221, RBM11, AK3, ACO1, RABEPK, C1orf54, KCNT1, MSH3, MYRIP, MIOS, CYP4V2, C8orf82, ZDHHC17, ZNF283, CCDC32, GDE1, PLEKHA7, ANOS1, NDUFAF5, CTBP2, SGSH, NME1, CRHR1, HPS4, POMZP3, THOC5, MCM3AP, KLHL18, NADSYN1, PLEKHA1, RSU1, PTPN2, CEP70, PKIB, SLC25A51, SRRM3, MRPS34, ZNF234, RPS14, DNAAF5, SDF4, OXNAD1, ST7L, NELFCD, UAP1, LMBR1L, GOLGA5, GSTP1, ANKRD24, CERS4, CARS2, MMP24OS, RPP14, DGKA, MRPL40, C2CD3, ZCCHC14, RNF8, SPG7, FAIM2, ZNF665, NSUN6, ENC1, CYP2R1, RNPS1, PRKCSH, NIPAL2, PTOV1, SPECC1, EXOC6B, C2orf92, TSPAN18, MTMR7, PAK1, INSYN1, ZNF891, HDAC7, PLXNB1, RPS9, WSB1, CNDP2, MOB2, BRF1, CHRNA3, COL15A1, INPP5E, BZW1, ZDHHC11B, SYT1, SLC38A12, GXYLT1, SIRPA, H6PD, ARMC2, PIK3CA, FHIP2B, MAN2C1, C12orf76, NUDT17, ANGEL1, MCM10, PPIL3, MRPL10, CGREF1, UBE2V1, SERGEF, PPFIA4, EMID1, LY6H, RSPRY1, DBNL, UVSSA, ABCB8, SAMD4B, FRA10AC1, GTF3C6, DDR1, CAPN1, TTC32, TRMT61B, RELCH, USP20, MAP1LC3A, SPAG16, ALKBH3, CDHR3, NHERF2, ANKS1A, MZT2A, ABCA8, SLC29A2, ZNF85, TBC1D2, RTEL1, NEK3, LDLR, RWDD3, HELQ, TMEM259, KRABD5, DYNC1H1, ODAD2, PYCR3, TAMM41, NAB1, PRPF6, BRD2, ERO1A, ZNF512B, TTLL1, FASTKD4, ALDH4A1, RNF181, FBXO25, CD164, PDXK, SMUG1, TSPOAP1, UPF3A, TBC1D10B, ULK3, PTCHD4, CCDC198, HDHD5, CDC26, PGAP3, THRAP3, ZDHHC4, GXYLT2, EXTL2, STRA6, LY96, C2orf76, NDUFAF7, PROCR, UQCC1, PARL, PIDD1, ZNF816, GLCE, PIN4, RPS6KL1, NUP42, ACADM, RBAK-RBAKDN, CPOX, RHCE, TIAM2, NUP54, PEX5, DUS3L, RABL2A, CCDC107, OS9, MFN2, FKBP5, IFT88, NRG2, GSDMB, IFT122, CPS1, CD46, ZNF177, ATXN2L, SMC2, C9orf78, PLEKHM2, SPOPL, ADCY1, TAF6, BLVRA, MAPK14, DEPDC5, STK38, PPIL2, SLC52A2, C1orf174, MEGF10, SEC61G, ZNF69, TMEM18, TYMP, EFNA1, KCNQ2, MOK, ATP5MC1, PLCB2, MRPL43, SLC24A3, CAMK2D, ONECUT2, C1QTNF6, GSKIP, THNSL2, RRP12, EOGT, EXOSC9, SEMA6C, PHOSPHO2, YBEY, P2RX4, C9orf72, USP14, PTPRD, THBS2, PSMF1, MPPE1, NDUFAF6, PPP2R5E, FRS2, MED17, CTC1, COMMD4, KYAT3, ARF1, CEP290, TSGA10, NME1-NME2, PRIMPOL, RBM28, PRPF18, CA11, DRAM2, MYO19, ZNF81, TOMM40L, TFG, RPS10, CBY1, ABCC5, PKN2, ANKRD6, TMEM216, ANKDD1A, RPAP2, ALG11, CMC2, U2AF1L4, MRPL30, PXDC1, CHMP7, RPS6KB2, SNCA, H2AZ2, SFXN3, SIRAL1, OXLD1, NSMCE1, KPNA1, MACROD2, TSEN15, BDH1, NQO1, IFRD1, ARSG, DNALI1, PAPSS1, AVPI1, SEZ6L2, LARP7, PCMTD1, NDUFB8, KLHL24, ZNF419, RPL8, FNDC4, LMF2, NOM1, NUBP1, EOLA1, APTX, PPA2, PNKP, MAP4K5, ZNF500, GPANK1, MFSD12, ZNF528, LYPLAL1, SKA3, COX11, SDR39U1, ABCA7, SYT3, PRAP1, ACTR3B, EBP, ALG6, EXD3, CENPU, HLA-DMA, MMD, RPP40, FBXO7, ZNF212, AHCTF1, NQO2, ADAM15, SNAP91, CXXC5, PTPRN2, CDADC1, ZNF641, TAF1C, STK4, CHKB, ANKRD36C, ZNF619, CECR2, BSG, BOD1L1, CCDC93, PDPR, DYNC2H1, DCXR, TMEM229B, CFAP97, SLC2A8, ATP2B2, ATOSA, SLC25A32, ZNHIT1, C4orf33, GOLGA8B, PLPPR5, ST6GALNAC4, PTDSS2, AKR1C2, TLCD5, SLC35B3, ACSF2, HEMK1, LRRC27, KIF3A, INTS4, RBM25, MKKS, SLU7, MMAB, IFNAR2, CASKIN2, FANCI, OBSL1, CYRIB, RSRP1, SNX11, HDAC4, ANKEF1, EEF1AKMT1, ZNF30, LPIN3, PXYLP1, SCAMP3, PIGQ, EPCIP, MZT1, RANBP2, TANGO2, LRRC23, FUZ, DYRK1A, MTMR2, NUP98, DENND1B, NCOA4, SEMA6B, MTHFSD, STXBP2, DRC9, MORC2, PGPEP1, ELP2, SENP7, METTL2B, PLD2, WIPI1, NAE1, NOTCH3, ZSCAN12, TMCC2, SYNRG, NME6, AP5Z1, CDK20, RAF1, CALU, IRAK1BP1, UTP23, SCD5, STK36, RASSF4, POLB, RNH1, LARS1, NCOR2, BTN2A1, CNOT6, ZRSR2, CMTR1, FANCL, NFU1, RALGDS, TRAPPC12, HMOX2, NMD3, ZNF180, BRAT1, NEU3, PSMG1, NBEAL1, ZNF333, WAC, CBS, IST1, TAF9, MTMR3, RPS6KC1, CCZ1B, IQCC, GNS, TBC1D5, VCPKMT, ST3GAL1, PIGF, EIF3E, DGCR6, MEGF8, MAP3K10, NT5C2, ALG1L2, POLR1D, SMIM26, PMS1, HSPA14, ZBED8, CDC16, EIF5, ASGR1, FBXW8, MUTYH, CDC42, TMEM126A, MRE11, FEZ1, ZFYVE27, TSC1, REPIN1, RBM23, SETD9, IVD, FRMD7, CEP131, RPLP2, VPS28, MBNL1, B4GALT7, EXO5, STAT6, NDUFS5, UBL3, TMEM128, ADGRG1, AZIN1, ARMC9, ARHGAP33, POLR2D, ENO3, PHGDH, PHIP, LARS2, COA8, RPS15A, FIRRM, TBC1D23, VPS26A, CDK11A, MTCL1, ZNF211, ZNF639, ARL16, MRTFB, TDRD7, PRKCD, MRPL11, ERCC8, NUDCD2, NT5DC2, EMSY, ERICH1, CYP2C8, RNF185, ZNF606, MIPEP, TCEAL7, LCMT1, NCALD, NAP1L4, PISD, CCNA2, ACTR1B, GCDH, DCLRE1B, TMEM161B, PPP2R2B, PSMG4, CHURC1, PTGR2, SHISAL2A, MXRA5, SERHL2, KPNA5, UBE3B, C2orf80, YY1AP1, AGAP1, WDR27, BAG6, FLOT2, MPHOSPH9, ILK, CFAP263, BEX1, DGLUCY, CEACAM21, GPR155, SNX4, ZNF587, PSMC5, NMRAL1, G2E3, ZNF202, METTL3, JUP, FBRSL1, GLRX3, LAMTOR4, DELE1, FOXRED2, PLEC, DVL1, PHC1, TYW3, PDCD2, ANAPC13, RNF103-CHMP3, DCAF8, RHOC, TGOLN2, DROSHA, BIVM, MRPL21, ZNF749, NME4, SLC9A3, SNUPN, AACS, SYT9, BKGD, ZFTRAF1, DKKL1, PRPSAP2, LRRC75A, INPP5K, QRSL1, ZFYVE19, FASTKD5, PIEZO2, BBS9, TIMM10B, GFM1, ETFRF1, B3GAT3, MGAT5, PRTG, GALNT17, SCRN3, LEPROT, DGCR6L, CEP170, DIDO1, CCDC125, MLST8, KANSL1, ERCC1, TRAPPC6B, SLC25A24, MRPL52, MZT2B, ADAMTS13, BPHL, ZNF692, ZNF329, WDR18, ARHGAP22, DDX11, OSGEP, AMACR, ATG10, STARD3, TXNL4A, CACNB1, EXT2, UROS, PRKAR1A, PDE5A, HFM1, FECH, FUCA2, GABRB3, CEP44, R3HCC1L, CDK10, ZFAND4, TBC1D31, TRMT10B, TMEM130, SLC4A2, SLC35E2B, RGS17, SAR1B, LAMA5, HERPUD2, OFD1, GTPBP10, ZFR2, TRPC4AP, MAPK11, SVOP, NDUFAF8, SPECC1L, POFUT3, DUS4L, WARS1, CCDC82, SPIRE2, CLYBL, MAP9, PHTF1, DYDC2, CALCOCO2, GNL3, APOBEC3F, KCNT2, ZNF789, ANKRD9, ZNF415, POLR2G, TULP4, GOLGA6L7, SLC10A7, VOPP1, SGIP1, IRF3, PACSIN3, DPF1, TMTC4, ZBED11, AKR1E2, SIPA1L2, AIG1, KIAA0753, SIDT1, PAXX, HMGN4, PSPH, CNGB1, MAP2K6, TOR1AIP1, UBAP2, PTGR1, TMEM63C, CAB39L, NAPRT, TMEM255B, CPLANE2, TMEM231, FBXO8, CFLAR, TMEM230, IQGAP3, COX20, ZNF75A, ITPA, TTBK2, SEC31B, SPATA20, POLR1H, TAF2, TCOF1, CAMK2G, MST1, DGCR2, SFXN2, ZNF391, CDHR1, KNOP1, ARL2, WWP1, TCTN2, TM2D2, VRK1, ZNF79, COL18A1, LRRFIP2, SPRED2, BRD3, SPART, AGRN, TMEM129, CCDC15, SCN3A, TNFAIP2, NAA35, UBE3A, ERI2, TRIO, ASTN1, ZNF638, ZNF552, HABP4, GNG4, ORC4, AIRIM, ACSM6, COX15, LRRN1, PAAF1, RBBP7, RRP36, ORAI2, MRPL37, MYO18A, FKTN, FRMD4A, NBEAL2, MLXIP, MRPS9, ALG8, TAF1B, MRPL23, SLC44A3, CFAP69, RGS5, NDUFA8, ANTKMT, ETV1, ZNF480, CAMLG, MIGA1, RET, COL26A1, BACC1, TXNRD3, TMEM175, GGA3, CCDC74A, CREB3L2, ITGB1BP1, LDAF1, CSDC2, ODF2L, ZNF793, ARL6IP4, PSPC1, ING1, SPATS2L, ZNF320, TPP2, SLC25A26, NUDT2, ZNF738, LINC02210-CRHR1, ATP6AP2, USP53, PROSER3, SLC38A9, MED1, WNT4, ATP5PF, EIF4ENIF1, FCHO2, POT1, PCBP3, GCAT, STK33, LSM8, KHK, LYRM4, RASAL2, B3GAT1, ARHGAP29, NMRK1, ANKRD36B, SIRT5, ANP32E, SPATA2L, WDR73, SLC39A11, DAP3, C11orf24, PGLS, TNFRSF25, MPND, UBE2I, YIPF1, EIF3F, IRF7, SLC3A2, ACBD4, SLC39A13, APC, RNF149, ZNF544, GABRR1, RNF14, P2RX5, DNAJC18, MSTO1, FAM32A, AP1M1, CNR1, COPE, SLC16A9, CUL4A, TMEM87B, ORC1, POM121C, PABPC1L, INPP1, ZNF443, SGO2, NUCB2, KMT5A, WAPL, ATRIP, CPNE1, C20orf96, MVD, WASHC3, YWHAB, INTS8, STXBP4, ADARB2, ATPAF1, PRKRIP1, ACSF3, EDA2R, NUP88, FSD1, ETFA, ZNF774, CARD8, PSMD13, WASHC2C, NSUN4, RDH13, RNF111, IL17RA, PRKX, ATG4C, MRPL55, EIF2AK4, RBMXL1, ZNF589, SAXO4, ZNF83, GPR173, INTS12, EXOSC10, CXADR, SEC14L6, PHLDB1, ENDOV, PPIP5K2, ZWILCH, SRA1, DMAC2, GRIA4, PYGL, DDX51, PIGX, ZNF232, DYRK3, SELENOI, ZNF605, PDIA2, NRF1, TBC1D32, ERC1, TRABD2B, ZNF160, PMF1, CPNE7, EPHA3, USP36, MCM9, LINS1, ROBO2, RBM6, LYSMD4, SKA2, HPS1, AIMP2, DOC2B, DNAAF4, MICAL1, POGLUT1, FAM204A, NUDT14, DCAKD, DYNC2I2, TTC3, SORBS1, CEP57, MRM2, RNF7, DGKE, SRP9, NDUFAF1, LCTL, TNRC18, EFHC1, CYREN, SULT1A1, ZNF761, ZNF121, PDF, HDGFL2, ATRNL1, COMMD6, ALDH3A2, TUT4, CARD19, RNPEP, ZNF681, CCDC66, SLC12A8, HSPBP1, BIN3, MIPOL1, GBP3, GALNT13, RAD9A, MTFP1, KLHDC4, VPS13A, BEND5, FXN, PLXNB2, ARHGAP19, OTUD3, FLOT1, SFI1, DEMA1, ZFAND1, KAT14, CAMTA1, RAMAC, UQCRQ, ILRUN, RNF207, ACSL3, DPY19L2, P3H4, ZFYVE21, UNC5A, NENF, SNRPN, ZNF577, POLL, CAST, CCDC91, ATXN3, SIRAL2, TRIM26, NKAIN4, RPGRIP1L, HAP1, TCF25, ELMOD2, COL27A1, CFAP410, TDRKH, DAGLA, R3HDM2, PIBF1, TXNRD1, HEY1, MIA2, MSRB3, RER1, GRB10, CERS5, WDR86, PKD1, METTL13, ARFGAP3, SNX19, MAPK8IP3, M6PR, RPL17-C18orf32, NARF, ZBTB48, ATP5PD, TDG, ZNF418, IDUA, CCHCR1, ACHE, THG1L, PPP2R3B, TRIM65, TTC19, TMEM91, STPG1, ZSCAN26, HES4, ZNF718, UNKL, PIGG, PYROXD1, MIER2, ATR, AKR1A1, CRLS1
